Paper: PMC4636136
Gene lists read by software from the paper's tables and supplementary files (Rummagene). Names were converted to human gene symbols, whatever the organism studied; row order is not kept.

Column: pgen.1005659.s011.docx-0-Leading_Strand
Caption: informed list of genes associated with leading and lagging strand replication for further analysis (**S7 Table**)  Leading and lagging strand replication gene lists.This table includes the leading and lagging strand gene lists used to define these terms for the analysis in Fig 2 and S1 Fig. MCM10 was included as a lagging strand replication gene by virtue of its interaction with Pol-α and PCNA [89,93], although a recent study suggested that it has no significant strand bias [79].(DOCX)  Click here for additional data file
Genes (6): MCM2, MCM3, MCM4, MCM5, MCM6, MCM7

Column: pgen.1005659.s006.xlsx-PCNA-WT-Array_standard_name
Caption: 11/14 hits overlapped with p-value < 10−8 as determined by Fisher’s test (S1 and **S2**)  Negative genetic interactions with PCNA-DAmP, PCNA-WT, PCNA-K164R Cl.1 and PCNA-K164R Cl.2 against the TS array.(XLSX)  Click here for additional data file
Genes (9): ABCC8, ARFGEF1, EXOSC4, EXOSC7, GAB1, NOP14, NUP188, RRP8, SLX9

Column: pgen.1005659.s006.xlsx-PCNA-K164R_Cl_2-Array_standard_name
Genes (8): ATRX, CHTF8, COG3, MED11, MED6, RAD52, SMC1A, UBASH3B
